Paper: PMC8161229
Source: Rummagene, which extracts columns of genes from supplementary tables. Genes are given as human symbols even where the study used another organism, and not in the table's order.

Column: fimmu-12-622438.nxml--Unnamed_0
Caption: **Table 2**  Subgroup analysis of chemokines between T2DM and PDM participants and controlsQCC chemokines in T2DMCCL1CCL11CCL13CCL15CCL19CCL2CCL20CCL21CCL22CCL23CCL24CCL25CCL26CCL27CCL3CCL4CCL5CCL7CCL8CXC chemokines in T2DMCX3CL1CXCL1CXCL10CXCL11CXCL12CXCL13CXCL16CXCL2CXCL4CXCL5CXCL6CXCL8CXCL9Chemokines in PDM
Genes (32): CCL5 CCL2 CCL7 CCL26 CXCL1 CXCL2 CCL22 CCL21 CXCL9 CCL23 CCL3 CXCL16 CCL11 CCL24 CXCL13 CCL4 CXCL11 CXCL6 CCL13 CXCL8 CCL15 CCL1 CX3CL1 CXCL5 CCL8 CCL19 CCL20 CCL27 CXCL10 PF4 CXCL12 CCL25
